Paper: PMC12606196
Source: Rummagene, which extracts columns of genes from supplementary tables. Genes are given as human symbols even where the study used another organism, and not in the table's order.

Column: 41598_2025_23056_MOESM1_ESM.docx-0-GeneID
Genes (44): CSMD3, SVIL, HSPG2, SCN2A, TPM4, USH2A, LRP1B, COL1A2, TAGLN, LAMA1, HMCN2, MUC19, FAT3, FLNA, SPTA1, SRRM2, SORBS1, DNAH8, ACTN1, TNS1, MYO15A, HSP90B1, MYH11, CUBN, TPM1, AHNAK, TLN1, MUC16, MUC5B, VCL, DNAH2, COL6A3, DNAH11, FLNC, C7, MYT1L, FN1, SH3TC2, ABCA13, LPP, TF, CALD1, PCSK7, COL4A1
